Source: Rummagene, which extracts columns of genes from supplementary tables. Genes are given as human symbols even where the study used another organism, and not in the table's order.

Genes (7): C2, C3, C4A, C5, C6, C7, C9
Column: plants-11-00112.nxml--Cluster
Caption: value of each class. The obtained dendrogram was divided into nine clusters (Figure 4, **Table 2**)  Cluster groups defined by assemblage of mycorrhizal strategy based on colonization parametersC1C2C3C4C5C6C7C8C9

Paper: PMC8747109
